Paper: PMC4393032
Source: Rummagene, which extracts columns of genes from supplementary tables. Genes are given as human symbols even where the study used another organism, and not in the table's order.

Column: ISRN.BIOTECHNOLOGY2013-735053.pdf-7-Genes
Caption: P values were estimated to describe the correlation between reference genes and BestKeeper index (**Table 6**)  Repeated pairwise correlation analysis among genes and with BestKeeper index (BI)RPL4RPS23GTPUXTRPS9RPS15AHMBSB2MHPRT1BestKeeper IndexP valuer 2
Genes (11): HMBS HPRT1 RPS15A UBC B2M EEF1A1 RPL4 MTG1 RPS9 RPS23 UXT
